Source: Rummagene, which extracts columns of genes from supplementary tables. Genes are given as human symbols even where the study used another organism, and not in the table's order.

Genes (164): DUSP1 VEGFA KLF10 CTSB THBD OSMR A2M EMP1 DDR1 SEMA4B IL4R IL6 LGALS3 SNAI1 ANGPTL4 NFKB2 TNFRSF10B MAN2B1 STAT3 TRIB1 SAT1 GLIPR1 PIM1 SERPINE1 SOCS3 CFB TIMP1 KRT18 CCNL1 B2M IGFBP2 CRISPLD2 CSRNP1 RPS3 EGR1 ITPKC CSF1 CREM PROS1 C11orf96 SHC1 TNFRSF12A PDGFB LTBP1 MT1X GADD45A NUCB1 PLTP TP53 ANXA2 IGFBP3 KLF6 RNF122 UBC SLC2A3 ITPRIP IGFBP4 CEBPD C1QTNF1 ANPEP C1RL CASP4 NFKBIZ MT1M FOSL1 MT1A KIAA0040 PNRC1 SUSD6 ZFP36 RNASET2 SBNO2 KRT15 SFN TNFRSF1A EGFL7 SLC39A14 CTSZ TSKU HAPLN3 C3 CD59 LAMA5 ADAMTS1 NXT1 CHSY1 SERPING1 BHLHE40 GADD45B MOV10 PNP JUN NAMPT IL1R1 ICAM1 ADAMTS4 LOX MYC EIF4A1 INHBB DUSP5 IGFBP7 AQP1 RGS16 TNFRSF10D SERTAD1 PPRC1 CEBPB FOS MIDN TGIF1 BCL3 MAPK11 DEPP1 MCL1 ZC3H12A TIMP3 VCAM1 RASD1 IER2 MAFF VEGFC JUNB NEDD9 CLEC3B PLAUR ETS2 BCL6 PDLIM1 STC1 ARID5A RND3 BTG2 ADAMTSL4 YBX3 THBS1 PLSCR1 CD14 NR4A1 SLC25A25 SNRPC CD63 APOLD1 SLC39A1 GPR4 IER3 APOE PLK3 SERPINB1 NFIL3 SLCO4A1 TGFBI F3 ADAMTS9 CDK2 C1S SEMA3F LMNB1 CTSL HILPDA SOD2 IFI16 FOSL2 PPP1R18
Column: ACEL-24-e14358-s001.docx-0-Genes

Paper: PMC11709101
